Paper: PMC5238809
Gene lists read by software from the paper's tables and supplementary files (Rummagene). Names were converted to human gene symbols, whatever the organism studied; row order is not kept.

Column: dmso-10-027.nxml--Gene
Caption: The primers were purchased from Invitrogen Life Technologies. Primer sets served to generate amplicons (**Table 1**)  PCR primer sequencesANPBNPGATA4IRAPNPR-ANPR-BNPR-CeNOSOTOTRActinGAPDH
Genes (9): GAPDH GATA4 NOS3 NPPA NPPB NPR1 NPR3 OXT OXTR
